Paper: PMC5322880
Source: Rummagene, which extracts columns of genes from supplementary tables. Genes are given as human symbols even where the study used another organism, and not in the table's order.

Column: pntd.0005337.s007.xlsx-LUP2014-DATE
Caption: Mosquito blood-meals.The file shows, for each mosquito analyzed, the source of blood-meal identified.(XLSX)  Click here for additional data file
Genes (6): ABR JUN FBXW7 IRF1 SLC25A10 PLXNA2
